Source: Rummagene, which extracts columns of genes from supplementary tables. Genes are given as human symbols even where the study used another organism, and not in the table's order.

Genes (5): PTGS1 ALOX5 LTC4S PTGES GAPDH
Column: Table_1.docx-0-Gene
Caption: The relative expression was calculated with the 2−ΔCT method. Primer sequences are listed in **Supplementary Table 1**  Click here for additional data file

Paper: PMC10110899
